Paper: PMC9881526
Gene lists read by software from the paper's tables and supplementary files (Rummagene). Names were converted to human gene symbols, whatever the organism studied; row order is not kept.

Column: 10209_2023_Article_967.nxml--Groups_of_the_main_topic_of_interest
Genes (5): AR, CFI, ELP1, ID1, TBXT
